Source: Rummagene, which extracts columns of genes from supplementary tables. Genes are given as human symbols even where the study used another organism, and not in the table's order.

Genes (5): SP1 SP2 SP3 SP4 TFF2
Column: fpls-15-1442123.nxml-Table_3-Year

Paper: PMC11446218
